Paper: PMC2928407
Source: Rummagene, which extracts columns of genes from supplementary tables. Genes are given as human symbols even where the study used another organism, and not in the table's order.

Column: nihms195698.nxml--Unnamed_2
Caption: MDD samples compared to CTR samples with a mean ALR of 0.80 (1.7-fold increase; **Table 2**)  Genes with increased and decreased expression in BA10 of subjects with major depressive disorderGene SymbolHIST1H2AJYBX1COP1OSTbetaCSN1S1FKSG2BTF3L1ZNF117OR2A14FAM54AFLJ44653RBMY2FPFTHL17OR5M9SymbolRGS17ANAPC11C20orf112MT1MACBD7IFITM3MKRN1C13orf15MSNRPL31VPS37COR10A5RPS23CNN3CRYL1LOC401498
Genes (24): COP1 IFITM3 OR2A14 RPS23 RGCC NOL4L RGS17 RPL31 MSN VPS37C MTFR2 OR10A5 ACBD7 H2AC14 CRYL1 ANAPC11 MKRN1 CNN3 MT1M CSN1S1 FTHL17 ZNF117 YBX1 OR5M9
